Source: Rummagene, which extracts columns of genes from supplementary tables. Genes are given as human symbols even where the study used another organism, and not in the table's order.

Genes (243): AAMP AARS1 ABHD4 ABI2 ABT1 ABTB2 ACO1 ACSL6 ADAMTS3 AGBL2 AGBL5 AGPAT3 AMBRA1 ANAPC15 ANKRD40 AP3B2 ARF5 ARL2 ARPC5L ASB13 ASPSCR1 ATN1 ATP13A1 ATP6V1F BAP1 BCAR3 BCCIP BCKDK BEST2 BRD1 C11orf68 C1orf35 C1orf54 CALCOCO1 CAMK1 CARHSP1 CASKIN2 CASP6 CASZ1 CCND3 CCR6 CD2BP2 CENPX CEP97 CHCHD7 CHTOP CLASP1 CLP1 CLPTM1 CLUH COG4 COMMD4 COPE COQ3 COQ6 COQ9 CPD CPSF4 CREB3 CRELD1 CSDC2 CST7 CTNNBIP1 CYB5R1 DCAF8 DERL2 DNAJA3 DRC11 DVL3 DYRK2 EFL1 EHD1 EIF2B3 EIF3B EIF4E2 EPPK1 ETV5 EVA1B EVC FAM204A FAM20B FBXO46 FKBP15 FSD1 GCC1 GDF7 GOLGA1 GORASP2 GPS2 GPT GSDMD GSK3A GTPBP3 H2AC14 HAGH HAS2 HDAC4 HEXA HIVEP3 HMCES HOXC4 HPS1 IFT54 IMP3 ING1 IP6K1 IRGQ KBTBD2 KCTD17 KLC2 LEFTY2 LMF2 LRBA LRRC14 LTC4S LYRM4 MAP3K3 MAP3K4 MAPK7 MAPKAP1 MAST4 MBD3 MED15 MLST8 MRNIP MRPL18 MRPL4 MRPS7 MUL1 MYD88 MYOM2 NAA60 NCOA6 NDRG1 NEO1 NES NHEJ1 NINJ2 NLRX1 NPAT NR1H3 NSFL1C NUBP2 P2RX7 PARL PAX3 PEPD PHC2 PHKA2 PI4K2A PIK3C2B PLCL2 PLEKHM1 PMPCA PNPLA6 PNPO POP7 PPFIA4 PPP1CA PPP1R7 PPP4C PRDX2 PRKAB1 PRPF31 PRSS2 PTH1R PYCR3 QSOX1 R3HDM4 RAB3GAP2 RAE1 RALY RANBP3 RASAL1 RBKS RBM28 RHBDD3 RND2 RNF121 RNF167 RPL31 RRS1 SCAMP3 SCN5A SEC13 SEC61A1 SEMA4C SF3A1 SGSM3 SGTA SLC12A3 SLC17A9 SNF8 SNRPC SNX17 SRSF2 SSNA1 STOML1 STRN4 TAB1 TAOK3 TBC1D9B TCTN3 THADA TMBIM6 TMCO1 TMEM127 TMEM186 TMEM208 TMEM222 TMEM70 TMEM8B TMPRSS6 TNKS TRADD TRIM32 TRIM46 TRO TRPC4AP TSC22D4 TSR2 TTR TUBG1 TWF2 UBAP2L UBE2L3 UBE2NL UNC119B UNG UPP1 USO1 USP13 USP32 VPS8 WRAP73 XKR8 XYLT1 ZC4H2 ZNF134 ZNF219 ZNF614 ZNF668 ZNF764
Column: Table_3.XLSX-Sheet1-Key_trait-module_genes_in_WGCNA
Caption: in midnight blue module, 685 trait-module genes were selected from three modules (Figures 4E–G; **Supplementary Table 3**)  Click here for additional data file

Genes (415): AANAT ADAM11 ADAMTS7 ADAP1 ADCY1 ADGRB1 ADGRG3 AFF2 AFM AIM2 ALX4 AMBP AMHR2 ANGPT4 ANGPTL8 AOC1 APBA1 APH1B AQP2 AQP3 AQP5 ARFIP2 ARPC4 ASCL3 ATG9A BAHD1 BCL7A BICRA BNIP1 BTBD7 C1orf56 C3orf18 C6orf47 C8A CA14 CACNA1A CACNA1F CACNB1 CACNG1 CAPN9 CAPRIN1 CBLC CCDC28B CCDC85C CCKBR CCL24 CCNA1 CCNE1 CCNO CD27 CD5 CD6 CD80 CD83 CDC25C CDCA8 CDCP1 CDH16 CDKN2D CEP85 CFLAR CHAC1 CHAD CHGA CHRD CHRNA2 CHRNA6 CHRNB2 CISH CITED1 CLIC2 CLTCL1 CLXN CNOT9 CNR1 CORO2B COX11 CPEB1 CRB1 CRH CRMP1 CTDP1 CTIF CUZD1 CWF19L1 CXCR1 CYP17A1 CYP27B1 CYP2D7 CYTH4 DAXX DCPS DDN DDX51 DEFA6 DESI1 DGKQ DHRS9 DHX38 DKKL1 DMPK DNAI2 DNAL4 DOK3 DOLK DRC4 DRICH1 DSG3 DUOX2 DYRK3 DYSF E2F2 ECSIT EDAR EDDM3A EEF1AKMT2 EFCAB6 EFNB3 ELK1 ELL ELMO1 ELMO3 ELOA EPS8L3 ERMP1 ERN1 F11R FAM110D FAM124B FAM222B FEV FRMD1 FRMD8 FXYD3 GABRA1 GAD2 GAL3ST1 GAS2L1 GDF11 GEMIN7 GFAP GFI1 GNG13 GOSR2 GPA33 GPR173 GPR27 GPR37L1 GPR50 GRIN2C GRIN2D GRK3 GTPBP4 H2AC11 H2BC3 H2BC7 HADH HCK HCN2 HCRT HEMK1 HES1 HEYL HMGXB3 HNF1A HNF1B HNMT HOXB3 HOXB9 HOXC5 HPS6 HSD17B8 HSF4 IDO1 IFI30 IL5RA INSL5 INSRR IRF5 JHY KANK3 KCNC3 KDM5C KHK KIAA0513 KIF26B KLF15 KLF3 KLHL25 KMT2D KPTN KREMEN2 KRT33B KYAT1 LARS2 LGALS9 LHX3 LILRB2 LIM2 LIMK1 LLGL1 LMAN1L LMTK1 LRCH4 LRP5 LRRC36 LSAMP LST1 LYPLA2 MACROD1 MADD MAGEA4 MAGEB3 MAP2K5 MAPK14 MAPT MARK4 MCPH1 MDFI MED16 MID2 MOB3B MOK MPZL2 MRTFA MS4A6A MTHFR MTSS1 MUC2 MUC8 MX2 MYBPH MYO15B MYO5A NAALADL1 NDE1 NEU2 NIPSNAP1 NOTCH3 NPAS2 NPHS2 NPTX1 NRDE2 NRL NSD1 NTRK2 OCA2 ODAD2 OGFR OMG OR10C1 OR2F2 OR6A2 OVOL3 PADI2 PAK4 PAX7 PAX9 PCDHGA9 PDCD1LG2 PDE6G PDX1 PEAK1 PEX16 PF4 PFDN6 PFKFB4 PIEZO2 PIGR PIK3R5 PIP5K1A PIWIL2 PKD2L1 PLCG2 PLEKHG6 PMFBP1 PNLIPRP2 POLA2 POM121L2 POMGNT1 POU3F1 PPCDC PPIH PPM1E PPP1R16B PPT2 PRAF2 PRAMEF11 PRAMEF12 PRB1 PRB3 PRDM10 PREX2 PRKAR1B PRKD2 PRND PROP1 PRSS1 PRSS3 PRSS53 PSG3 PTCH2 PTCRA PTGES2 PTPRJ PTPRN PYCR1 RABL3 RAD21 RALYL RAP1GAP RASL10A RASSF4 RASSF7 RAX RBFOX1 RCVRN RDH8 REEP2 REN RETN RFX2 RGR RGS11 RGS14 RNF208 RPP14 RPS6KA2 S100P SAA4 SBNO2 SDAD1 SECTM1 SEMA4A SEMA6C SFN SFTPC SH2D4A SH3GL1 SHOX SIGLEC7 SIPA1L3 SLAMF1 SLC12A7 SLC22A14 SLC25A15 SLC28A3 SLC2A11 SLC2A5 SLC39A1 SLC4A1 SLC5A2 SLC66A1 SLC7A8 SLITRK3 SMARCAL1 SMOX SMYD5 SOCS1 SOX1 SPATA2 SPR ST3GAL4 STRA6 STX17 SYNDIG1 TBC1D22A TBX6 TCL1A TCN2 TEAD4 TEX13B TEX28 THRA TMCC1 TMED1 TMEM74B TMEM94 TNF TNFSF4 TOM1L2 TPSG1 TREM2 TRH TRIM21 TSFM TUB TYMP UBAP1 UBE2C UBOX5 UBTD1 USF2 USP4 UTY VGLL1 VIL1 VPS39 VTN WHR1 YBX2 ZBTB5 ZC2HC1C ZC3H3 ZNF132 ZNF174 ZNF197 ZNF324B ZNF384 ZNF444 ZNF747 ZNF862 ZNHIT2 ZSCAN26 ZZEF1
Column: Table_3.XLSX-Sheet1-Unnamed_1
Caption: in midnight blue module, 685 trait-module genes were selected from three modules (Figures 4E–G; **Supplementary Table 3**)  Click here for additional data file

Genes (17): ACTG2 BLVRA CFL1 CNN1 CRYAB CSRP1 GFUS GNAS MARS1 RAB32 SLC44A1 TUBA1B TUBA1C TUBA3C TUBB TUBB3 TUBB4B
Column: Table_3.XLSX-Sheet1-Unnamed_2
Caption: in midnight blue module, 685 trait-module genes were selected from three modules (Figures 4E–G; **Supplementary Table 3**)  Click here for additional data file

Genes (675): AAMP AANAT AARS1 ABHD4 ABI2 ABT1 ABTB2 ACO1 ACSL6 ACTG2 ADAM11 ADAMTS3 ADAMTS7 ADAP1 ADCY1 ADGRB1 ADGRG3 AFF2 AFM AGBL2 AGBL5 AGPAT3 AIM2 ALX4 AMBP AMBRA1 AMHR2 ANAPC15 ANGPT4 ANGPTL8 ANKRD40 AOC1 AP3B2 APBA1 APH1B AQP2 AQP3 AQP5 ARF5 ARFIP2 ARL2 ARPC4 ARPC5L ASB13 ASCL3 ASPSCR1 ATG9A ATN1 ATP13A1 ATP6V1F BAHD1 BAP1 BCAR3 BCCIP BCKDK BCL7A BEST2 BICRA BLVRA BNIP1 BRD1 BTBD7 C11orf68 C1orf35 C1orf54 C1orf56 C3orf18 C6orf47 C8A CA14 CACNA1A CACNA1F CACNB1 CACNG1 CALCOCO1 CAMK1 CAPN9 CAPRIN1 CARHSP1 CASKIN2 CASP6 CASZ1 CBLC CCDC28B CCDC85C CCKBR CCL24 CCNA1 CCND3 CCNE1 CCNO CCR6 CD27 CD2BP2 CD5 CD6 CD80 CD83 CDC25C CDCA8 CDCP1 CDH16 CDKN2D CENPX CEP85 CEP97 CFL1 CFLAR CHAC1 CHAD CHCHD7 CHGA CHRD CHRNA2 CHRNA6 CHRNB2 CHTOP CISH CITED1 CLASP1 CLIC2 CLP1 CLPTM1 CLTCL1 CLUH CLXN CNN1 CNOT9 CNR1 COG4 COMMD4 COPE COQ3 COQ6 COQ9 CORO2B COX11 CPD CPEB1 CPSF4 CRB1 CREB3 CRELD1 CRH CRMP1 CRYAB CSDC2 CSRP1 CST7 CTDP1 CTIF CTNNBIP1 CUZD1 CWF19L1 CXCR1 CYB5R1 CYP17A1 CYP27B1 CYP2D7 CYTH4 DAXX DCAF8 DCPS DDN DDX51 DEFA6 DERL2 DESI1 DGKQ DHRS9 DHX38 DKKL1 DMPK DNAI2 DNAJA3 DNAL4 DOK3 DOLK DRC11 DRC4 DRICH1 DSG3 DUOX2 DVL3 DYRK2 DYRK3 DYSF E2F2 ECSIT EDAR EDDM3A EEF1AKMT2 EFCAB6 EFL1 EFNB3 EHD1 EIF2B3 EIF3B EIF4E2 ELK1 ELL ELMO1 ELMO3 ELOA EPPK1 EPS8L3 ERMP1 ERN1 ETV5 EVA1B EVC F11R FAM110D FAM124B FAM204A FAM20B FAM222B FBXO46 FEV FKBP15 FRMD1 FRMD8 FSD1 FXYD3 GABRA1 GAD2 GAL3ST1 GAS2L1 GCC1 GDF11 GDF7 GEMIN7 GFAP GFI1 GFUS GNAS GNG13 GOLGA1 GORASP2 GOSR2 GPA33 GPR173 GPR27 GPR37L1 GPR50 GPS2 GPT GRIN2C GRIN2D GRK3 GSDMD GSK3A GTPBP3 GTPBP4 H2AC11 H2AC14 H2BC3 H2BC7 HADH HAGH HAS2 HCK HCN2 HCRT HDAC4 HEMK1 HES1 HEXA HEYL HIVEP3 HMCES HMGXB3 HNF1A HNF1B HNMT HOXB3 HOXB9 HOXC4 HOXC5 HPS1 HPS6 HSD17B8 HSF4 IDO1 IFI30 IFT54 IL5RA IMP3 ING1 INSL5 INSRR IP6K1 IRF5 IRGQ JHY KANK3 KBTBD2 KCNC3 KCTD17 KDM5C KHK KIAA0513 KIF26B KLC2 KLF15 KLF3 KLHL25 KMT2D KPTN KREMEN2 KRT33B KYAT1 LARS2 LEFTY2 LGALS9 LHX3 LILRB2 LIM2 LIMK1 LLGL1 LMAN1L LMF2 LMTK1 LRBA LRCH4 LRP5 LRRC14 LRRC36 LSAMP LST1 LTC4S LYPLA2 LYRM4 MACROD1 MADD MAGEA4 MAGEB3 MAP2K5 MAP3K3 MAP3K4 MAPK14 MAPK7 MAPKAP1 MAPT MARK4 MARS1 MAST4 MBD3 MCPH1 MDFI MED15 MED16 MID2 MLST8 MOB3B MOK MPZL2 MRNIP MRPL18 MRPL4 MRPS7 MRTFA MS4A6A MTHFR MTSS1 MUC2 MUC8 MUL1 MX2 MYBPH MYD88 MYO15B MYO5A MYOM2 NAA60 NAALADL1 NCOA6 NDE1 NDRG1 NEO1 NES NEU2 NHEJ1 NINJ2 NIPSNAP1 NLRX1 NOTCH3 NPAS2 NPAT NPHS2 NPTX1 NR1H3 NRDE2 NRL NSD1 NSFL1C NTRK2 NUBP2 OCA2 ODAD2 OGFR OMG OR10C1 OR2F2 OR6A2 OVOL3 P2RX7 PADI2 PAK4 PARL PAX3 PAX7 PAX9 PCDHGA9 PDCD1LG2 PDE6G PDX1 PEAK1 PEPD PEX16 PF4 PFDN6 PFKFB4 PHC2 PHKA2 PI4K2A PIEZO2 PIGR PIK3C2B PIK3R5 PIP5K1A PIWIL2 PKD2L1 PLCG2 PLCL2 PLEKHG6 PLEKHM1 PMFBP1 PMPCA PNLIPRP2 PNPLA6 PNPO POLA2 POM121L2 POMGNT1 POP7 POU3F1 PPCDC PPFIA4 PPIH PPM1E PPP1CA PPP1R16B PPP1R7 PPP4C PPT2 PRAF2 PRAMEF11 PRAMEF12 PRB1 PRB3 PRDM10 PRDX2 PREX2 PRKAB1 PRKAR1B PRKD2 PRND PROP1 PRPF31 PRSS1 PRSS2 PRSS3 PRSS53 PSG3 PTCH2 PTCRA PTGES2 PTH1R PTPRJ PTPRN PYCR1 PYCR3 QSOX1 R3HDM4 RAB32 RAB3GAP2 RABL3 RAD21 RAE1 RALY RALYL RANBP3 RAP1GAP RASAL1 RASL10A RASSF4 RASSF7 RAX RBFOX1 RBKS RBM28 RCVRN RDH8 REEP2 REN RETN RFX2 RGR RGS11 RGS14 RHBDD3 RND2 RNF121 RNF167 RNF208 RPL31 RPP14 RPS6KA2 RRS1 S100P SAA4 SBNO2 SCAMP3 SCN5A SDAD1 SEC13 SEC61A1 SECTM1 SEMA4A SEMA4C SEMA6C SF3A1 SFN SFTPC SGSM3 SGTA SH2D4A SH3GL1 SHOX SIGLEC7 SIPA1L3 SLAMF1 SLC12A3 SLC12A7 SLC17A9 SLC22A14 SLC25A15 SLC28A3 SLC2A11 SLC2A5 SLC39A1 SLC44A1 SLC4A1 SLC5A2 SLC66A1 SLC7A8 SLITRK3 SMARCAL1 SMOX SMYD5 SNF8 SNRPC SNX17 SOCS1 SOX1 SPATA2 SPR SRSF2 SSNA1 ST3GAL4 STOML1 STRA6 STRN4 STX17 SYNDIG1 TAB1 TAOK3 TBC1D22A TBC1D9B TBX6 TCL1A TCN2 TCTN3 TEAD4 TEX13B TEX28 THADA THRA TMBIM6 TMCC1 TMCO1 TMED1 TMEM127 TMEM186 TMEM208 TMEM222 TMEM70 TMEM74B TMEM8B TMEM94 TMPRSS6 TNF TNFSF4 TNKS TOM1L2 TPSG1 TRADD TREM2 TRH TRIM21 TRIM32 TRIM46 TRO TRPC4AP TSC22D4 TSFM TSR2 TTR TUB TUBA1B TUBA1C TUBA3C TUBB TUBB3 TUBB4B TUBG1 TWF2 TYMP UBAP1 UBAP2L UBE2C UBE2L3 UBE2NL UBOX5 UBTD1 UNC119B UNG UPP1 USF2 USO1 USP13 USP32 USP4 UTY VGLL1 VIL1 VPS39 VPS8 VTN WHR1 WRAP73 XKR8 XYLT1 YBX2 ZBTB5 ZC2HC1C ZC3H3 ZC4H2 ZNF132 ZNF134 ZNF174 ZNF197 ZNF219 ZNF324B ZNF384 ZNF444 ZNF614 ZNF668 ZNF747 ZNF764 ZNF862 ZNHIT2 ZSCAN26 ZZEF1
Column: Table_3.XLSX-Sheet1-Unnamed_3
Caption: in midnight blue module, 685 trait-module genes were selected from three modules (Figures 4E–G; **Supplementary Table 3**)  Click here for additional data file

Genes (1320): AACS AAMDC ABCB8 ABCC10 ABCC6 ABCC9 ABCD3 ABCD4 ABHD5 ABHD6 ABI1 ACAA2 ACACB ACAD10 ACAD11 ACAD8 ACAD9 ACADL ACADM ACADS ACADVL ACAT1 ACAT2 ACKR3 ACLY ACO1 ACO2 ACOT11 ACOX1 ACSF2 ACSF3 ACSL1 ACSL5 ACSS2 ACYP2 ADA ADAM19 ADAP2 ADARB1 ADCK1 ADCY9 ADHFE1 ADIPOR2 ADISSP ADORA1 ADRB1 ADRB3 ADSS2 AFG3L2 AGFG1 AGPAT1 AGPAT3 AHI1 AIF1 AIF1L AIFM1 AJUBA AK2 AKAP12 AKIRIN1 AKIRIN2 AKR7A2 AKT2 ALAD ALDH1A1 ALDH1L1 ALDH4A1 ALDH9A1 ALDOA ALOX5AP AMACR AMY2A ANAPC13 ANGPT2 ANKEF1 ANKIB1 ANKRD44 ANKZF1 ANXA3 AOX1 AP2A2 APC APOD APOE APOOL ARAF ARAP2 ARF4 ARF6 ARFGAP3 ARHGAP10 ARL4A ARL6 ARL6IP6 ARMCX1 ARMCX3 ARMCX4 ARNT2 ARVCF ASB6 ASNS ASPA ASPN ASPSCR1 ATAD2B ATF4 ATG10 ATG5 ATP1A2 ATP1B3 ATP2C1 ATP5F1D ATP5MF ATP5PO ATP6AP2 ATP9A ATPAF2 AUH AURKAIP1 AURKC AVL9 AZIN1 B3GAT3 B4GALT6 BACE2 BASP1 BCKDHA BCKDK BCL6 BCL6B BID BKGD BMAL1 BMP4 BNIP3 BPIFA1 BSCL2 BST1 BTBD10 BTG4 C11orf24 C11orf71 C11orf86 C11orf96 C14orf180 C19orf12 C1QB C1QC C1QTNF3 C3 C3AR1 C6orf136 CA11 CA4 CA7 CACUL1 CACYBP CAPG CAPN8 CASP2 CASR CBR3 CBR4 CCDC107 CCDC85A CCL2 CCNC CCND1 CCR1 CD1D CD302 CD44 CD5L CD68 CD84 CD9 CDC34 CDCA4 CDH11 CDK16 CDKN2C CDR2 CEBPA CENPC CENPK CENPT CENPV CEP350 CERK CERS5 CES1 CETN2 CFAP68 CFLAR CH25H CHAD CHCHD10 CHCHD6 CHDH CHID1 CHORDC1 CHPT1 CHRM4 CHRNE CHST2 CIAPIN1 CIB2 CIDEA CIDEC CISD1 CKAP4 CKLF CKS1B CLCF1 CLDN1 CLDN10 CLEC4D CLIC1 CLOCK CLPB CLPP CLSTN3 CLUH CLVS1 CLYBL CMAS CMBL CMC2 CNNM2 CNOT6 COA5 COA7 COASY COCH COG4 COL2A1 COL5A3 COMMD4 COMMD9 COPRS COQ10A COQ3 COQ5 COQ6 COQ9 CORO1B CORO2A COX17 COX20 COX6B1 COX6B2 COX7A1 COX8A CPEB4 CPN2 CPSF2 CPT2 CRAT CREB3L2 CRELD2 CREM CRYZ CS CSAD CSGALNACT2 CTPS1 CTSH CTSS CTU1 CUTC CXCL2 CYBA CYC1 CYP1B1 CYP2F1 CYP3A5 CYP4F3 D2HGDH DAB2 DACT1 DAPK1 DAPK2 DBI DBT DCC DCUN1D1 DDHD2 DDO DDX21 DDX60 DECR1 DEGS1 DEK DERL2 DESI2 DGAT1 DGAT2 DGKZ DHCR7 DHRS4 DHRS7 DHRS7B DIDO1 DLAT DLD DLG5 DLGAP5 DLK2 DLL4 DLST DMTN DNAJA1 DNAJB12 DNAJC11 DNAJC15 DNAJC28 DNAJC8 DNASE1L1 DNMT3A DPAGT1 DPH5 DPH6 DPP4 DTNB DUSP12 DYNC1LI1 DYNLL1 DYNLT1 EBF2 EBPL ECH1 ECHDC1 ECHDC2 ECHDC3 ECHS1 ECI1 ECI2 EDARADD EDEM3 EEF1E1 EEPD1 EFNB2 EGFR EGR1 EHHADH EID1 EIF1AX EIF4E EIF4E3 EIF4EBP1 EIF4G3 ELMOD3 ELOVL3 ELOVL6 EMB EMC6 EMD EML5 EMP1 EMP3 ENAH ENDOG ENO1 ENTPD6 EPHX2 ERCC8 EREG ERH ESM1 ETFDH ETHE1 ETS2 EVI2A EVI5 EVL EXOSC1 EXOSC5 F2R F3 FA2H FABP4 FABP5 FAM107B FAM111A FAM13B FAM3C FANCF FAR1 FARS2 FASN FASTK FBLN2 FBP2 FBXL6 FBXO17 FBXO21 FBXO31 FBXO33 FCER1G FCGR2A FDFT1 FGF7 FGFR2 FGGY FH FKBP11 FKBP1B FKBPL FLT1 FMO1 FMOD FN3K FNDC3A FNDC4 FOLR2 FOS FOXC2 FOXJ3 FOXRED1 FRYL FRZB FST FUOM FXYD5 FXYD6 FZD6 G0S2 G3BP1 G6PD GADD45A GALE GALK2 GAPDH GAPDHS GBE1 GDAP1 GDE1 GDF10 GEM GEMIN2 GFM1 GFM2 GGH GGPS1 GHITM GINM1 GJC1 GLIPR1 GLIS2 GLO1 GLRX3 GLUL GMNN GMPPB GMPR GNAI3 GNAO1 GNG10 GNL3 GOLT1B GPAM GPD1 GPD2 GPHN GPI GPNMB GPR155 GPR34 GPRASP1 GPRC5B GPX4 GRAMD1A GRAMD2B GRHPR GRK5 GRPEL1 GSTM1 GSTM5 GSTZ1 GUCA1A GUCD1 GYS1 GYS2 H6PD HACL1 HADH HADHA HADHB HBEGF HBS1L HDHD2 HEATR1 HEMK1 HEXB HEXIM1 HHEX HHIP HIBADH HIBCH HIPK2 HIPK3 HIVEP1 HK2 HLA-A HLF HMGCR HNMT HNRNPAB HNRNPC HOXA1 HOXA2 HOXC9 HPCAL1 HPGD HPRT1 HS3ST1 HSD17B12 HSD17B4 HSD17B8 HSD3B7 HSF1 HSP90AA1 HSPA1A HSPA1B HSPA5 HSPA8 HSPA9 HSPB2 HSPH1 HYCC1 IARS1 ICAM1 ICAM2 ID2 IDH1 IDH3A IDH3B IDH3G IER5 IFIT1B IFIT2 IFITM2 IFITM3 IFRD1 IGF1 IGFALS IGSF9 IHH IL12B IL1R1 IMMT IMPA1 IMPA2 INCA1 INHBB INPPL1 IRF4 IRX3 ISCA1 ISCA2 ITGB2 ITIH5 ITPK1 IVD JAK3 JPH1 KALRN KCNA4 KCNAB1 KCNB1 KCNK1 KCNK3 KCNN1 KCNS1 KCTD1 KCTD10 KGD4 KLF13 KLF4 KLF6 KLHDC2 KPNA2 KRT79 KRT8 KY L3HYPDH LACTB2 LAMB3 LBR LDHA LDHB LEP LEPR LETMD1 LGALS12 LGALS3 LGALSL LGMN LGR6 LIMK2 LIPE LIPT1 LITAF LMF1 LMNB2 LMO1 LMTK1 LNX2 LONP1 LOX LPIN1 LPL LPP LRRC14 LRRC20 LRRC42 LRRC8C LRRFIP1 LTF LUZP1 LXN LY75 LY96 LYNX1 LYPLAL1 LYSMD2 LYSMD3 LYVE1 LYZ MAFB MAFF MAFK MAGED2 MAGOH MAGOHB MANF MAP1LC3A MAP3K8 MAPK1 MARCKSL1 MBOAT2 MCAT MCCC1 MCEE MCM4 MCOLN2 ME1 MECR MED17 MEF2A METAP1D MFN2 MFNG MFSD1 MGAT2 MGAT4B MGLL MIIP MIS12 MIX23 MKNK2 MLXIPL MLYCD MMAA MMAB MMACHC MMD MME MMP12 MMP15 MMP19 MMP3 MMP8 MOB1A MOGAT1 MORF4L2 MPC1 MPC2 MPDU1 MPEG1 MPHOSPH6 MPZL2 MRAP MRGPRF MRPL10 MRPL12 MRPL28 MRPL30 MRPL34 MRPL37 MRPL39 MRPL4 MRPL42 MRPL44 MRPL50 MRPS15 MRPS2 MRPS21 MRPS26 MRPS5 MS4A6A MS4A7 MSRB2 MT-ND5 MTCH2 MTFP1 MTMR4 MTO1 MTOR MTX2 MXD4 MYO5B NADK NAMPT NAT2 NAT9 NBEA NCALD NCAM1 NCAPD2 NCK2 NCLN NDEL1 NDUFA1 NDUFA10 NDUFA12 NDUFA8 NDUFA9 NDUFAB1 NDUFB7 NDUFB8 NDUFC1 NDUFS1 NDUFS3 NDUFS4 NDUFS8 NDUFV1 NDUFV3 NEK6 NEO1 NFS1 NFXL1 NINJ1 NIP7 NKAIN4 NKX3-1 NMB NMD3 NME7 NMI NOL3 NPC2 NPM1 NPY5R NQO1 NR1H3 NRG4 NSDHL NT5C NTS NUCB2 NUDT1 NUDT13 NUDT14 NUDT7 NUMB NUP153 NUP160 NUP58 NUP62 NUP98 NUS1 OGDH OGFOD2 OLFM1 OMD OPA1 OPLAH OPN3 ORMDL3 OSTC OXLD1 OXNAD1 P2RX3 P2RX5 P2RY1 P2RY6 P4HA2 PACRGL PAFAH1B3 PAFAH2 PAK2 PALMD PANK1 PANK3 PAPSS1 PARP16 PARP6 PAWR PAX1 PBDC1 PC PCCA PCCB PCGF6 PCK1 PCNA PCOLCE2 PCSK4 PCSK6 PCYT2 PDCL PDE4B PDE7B PDE8A PDGFD PDHA1 PDHB PDK1 PDK2 PDK3 PDLIM1 PDLIM2 PDLIM4 PDPN PEG3 PEX11A PEX16 PEX19 PEX6 PF4 PFKL PFN1 PFN2 PGAM1 PGD PGM2 PHB2 PHKA2 PHKB PHLDA3 PHYH PIAS2 PICALM PICK1 PIGA PIGM PIGQ PIK3CA PIM1 PIP4K2A PIP5K1B PITPNM2 PKD2 PKM PKN1 PKP2 PLA2G2E PLA2G4A PLA2G6 PLA2G7 PLAGL1 PLAT PLAUR PLBD1 PLD4 PLEKHH3 PLIN2 PLIN3 PLIN4 PLIN5 PLK2 PLK4 PLOD2 PLRG1 PMM1 PMPCB PMVK PNKD PNP PNPLA2 PNPLA7 POLB POLDIP2 POLRMT POM121 POM121C POMT1 PON1 POR PPA1 PPIF PPM1M PPP1R15A PPP1R18 PPP1R1A PPP2R5A PPP2R5D PPP4R1 PPP4R2 PPRC1 PRDX3 PRKACA PRKCE PRMT2 PRMT3 PRMT6 PRNP PROKR1 PRPS2 PRRX2 PSAT1 PSPC1 PTBP3 PTCD3 PTCH1 PTDSS2 PTGES2 PTGR3 PTK2 PTK6 PTP4A1 PTPN12 PTPN21 PTPN9 PTPRE PTRH2 PTS PWP1 PXMP4 PYGL RAB11A RAB1B RAB21 RAB31 RAB32 RAB33B RAB3GAP2 RAB6B RAB8B RAI14 RALGDS RANBP1 RAP1GAP RAPGEF3 RARS1 RARS2 RASA2 RASD1 RASSF5 RBBP7 RBBP8 RBL1 RBM12 RBM14 RBM26 RBM8A RBPJ RC3H2 RCN1 RCN2 RDH11 RECK RECQL RFXANK RGS10 RGS19 RGS5 RHBDD3 RHOC RHOD RHOJ RIOK2 RITA1 RMDN3 RMND1 RNASE4 RNF111 RNF2 RNF207 RNFT1 RORC RPL14 RPL21 RPN1 RPRM RPS24 RPUSD1 RREB1 RRS1 RSPH9 RTN4IP1 RUVBL1 S100A4 S100A6 S100B SAMM50 SAMSN1 SARDH SARS2 SAYSD1 SBK1 SCAF8 SCAMP1 SCD SCGB1A1 SCX SDCBP2 SDF2L1 SDHA SDHB SDHD SEC11A SEC14L4 SEC23A SEC23B SELP SEMA4A SERPINA1 SERPINB1 SERPINB9 SERPINE1 SESN3 SETD6 SF3A1 SF3A3 SFPQ SFXN1 SGCE SGTA SH3GLB1 SH3GLB2 SH3KBP1 SHOC2 SIRT3 SKP2 SLAMF9 SLC11A1 SLC15A4 SLC16A1 SLC1A1 SLC1A5 SLC20A1 SLC22A23 SLC22A3 SLC22A5 SLC25A19 SLC25A20 SLC25A22 SLC25A26 SLC25A33 SLC25A35 SLC25A39 SLC25A42 SLC27A1 SLC2A1 SLC2A10 SLC2A4 SLC30A4 SLC30A7 SLC33A2 SLC35B1 SLC35B3 SLC38A2 SLC39A6 SLC41A2 SLC46A3 SLC4A10 SLC4A1AP SLC4A4 SLC5A6 SLC7A6 SLCO2A1 SMAD2 SMAD6 SMC2 SMIM19 SMIM8 SMOC2 SMS SNAPC3 SNAPC5 SNRK SNRPD1 SNX10 SNX16 SNX18 SOAT1 SORBS1 SORT1 SOWAHC SP3 SPAG1 SPAST SPATA13 SPCS2 SPCS3 SPIN1 SPIN4 SPTLC2 SQLE SRFBP1 SRPRB SRSF1 SRSF10 SRSF2 SRSF3 SRSF7 ST6GALNAC5 STAC STAP2 STAR STARD3NL STARD4 STAT5A STK24 STRN3 STT3A STX7 STXBP1 SUCLA2 SUCLG1 SUCNR1 SUMO3 SUOX SVEP1 SYCP3 SYNGR1 SYT12 TAB1 TAB2 TAF7 TAL2 TALDO1 TARDBP TBC1D13 TBC1D17 TBC1D20 TBCB TCEAL1 TCEAL8 TCF15 TDRD7 TDRP TECPR1 TECR TEFM TES TEX10 TFB2M TFR2 TGFB2 TGS1 THBD THBS1 THRSP TIFA TIMCC TIMM10 TIMM13 TIMM8B TIMP1 TINAG TIPIN TKT TLCD2 TLR2 TM4SF1 TM7SF2 TM9SF2 TMED5 TMEFF1 TMEFF2 TMEM119 TMEM120B TMEM134 TMEM135 TMEM143 TMEM158 TMEM165 TMEM176A TMEM176B TMEM184B TMEM185B TMEM186 TMEM192 TMEM242 TMEM37 TMEM39A TMEM45A TMEM47 TMEM51 TMEM68 TMEM79 TMEM80 TMEM82 TMIGD1 TMOD3 TNFRSF12A TNFSF13B TNMD TOB1 TOB2 TOE1 TOM1L2 TOMM40 TOMM40L TP53BP1 TP53INP2 TPD52L1 TPI1 TPM3 TRADD TRAF3 TRAF4 TRAM1 TRAP1 TRAPPC4 TRAPPC6A TRDMT1 TRIB2 TRIM28 TRIM59 TRIT1 TRMT112 TRPT1 TSEN15 TSKS TSLIG2 TSLIG3A TSPAN15 TSPAN6 TSPAN9 TSR1 TSR2 TUB TUBB2A TUBB6 TUFM TUSC3 TWIST2 TXN2 TXNRD2 TYROBP UBA2 UBAC1 UBE2V2 UCHL1 UCK1 UCP1 UCP3 UGDH UQCC1 UQCC4 UQCR10 UQCR11 UQCRB UQCRC1 UQCRC2 UQCRFS1 UROS USHBP1 USP2 USP34 USP36 USP38 USP39 USP47 UTP18 VAMP7 VASP VAV3 VAX2 VEGFC VLDLR VSIG4 VWA8 WDR62 WDR82 WLS WRAP53 WRNIP1 WSB1 WT1 WWC2 WWTR1 XBP1 XDH XRCC5 YAP1 YBX2 YME1L1 YWHAH YWHAZ YY1 ZBTB1 ZBTB2 ZBTB44 ZC3H12C ZC3H7A ZCCHC8 ZDHHC20 ZFAND1 ZFP37 ZFP90 ZFR ZFYVE16 ZMAT3 ZMIZ1 ZNF146 ZNF207 ZNF23 ZNF260 ZNF274 ZNF275 ZNF35 ZNF566 ZNF768 ZSWIM7 ZZZ3
Column: Table_1.XLSX-GSE15729-The_transformed_gene_in_human
Caption: volcano plots and the top 200 DEGs were shown in the heatmap (Figures 2A–D; **Supplementary Table 1**)  Click here for additional data file

Paper: PMC9399638
